Paper: PMC7429233
Source: Rummagene, which extracts columns of genes from supplementary tables. Genes are given as human symbols even where the study used another organism, and not in the table's order.

Column: ott-13-8011.nxml--Target_Gene
Caption: plates (2× 103 cells/well). The three interference sequences of 16 genes are shown in **Table 2**  Primers Designed to Validate Differentially Expressed GenesTMEM154ZNF532BZW1PNMA1ANP32ETBRG1EDA2RCTNNAL1CALCOCO2URM1CCSER2CNOT8FAM60APLSCR4EXOSC1TP53RKAHNAKZNF468SWAP70MTMR11SPTY2D1NCBP2SEL1L3NECTIN4MKNK2SRSF8MRPL19SREK1IP1HOMER1FAM217B
Genes (30): AHNAK, ANP32E, BZW1, CALCOCO2, CCSER2, CNOT8, CTNNAL1, EDA2R, EXOSC1, FAM217B, FYRD1, HOMER1, MKNK2, MRPL19, MTMR11, NCBP2, NECTIN4, PLSCR4, PNMA1, SEL1L3, SINHCAF, SPTY2D1, SREK1IP1, SRSF8, SWAP70, TMEM154, TP53RK, URM1, ZNF468, ZNF532
